Paper: PMC6824322
Source: Rummagene, which extracts columns of genes from supplementary tables. Genes are given as human symbols even where the study used another organism, and not in the table's order.

Column: fgene-10-01067.nxml--Candidate_genes
Caption: with strongest association (measured by –log10P value) as a sentinel SNP for that region (**Table 1**)  Summary of a selection of sentinel lead SNPs for fatty acid composition and metabolism traits in six pig populations by chromosome regions–FADS2, FADS1PLIN5ABCD2APOMACSBG1ELOVL5ELOVL6MTTPSNCADGAT2THRSPFASNACAA1ACOX2SCDELOVL7
Genes (15): ABCD2 ACAA1 ACOX2 ACSBG1 APOM DGAT2 ELOVL5 ELOVL6 ELOVL7 FASN MTTP PLIN5 SCD SNCA THRSP

Column: DataSheet_1.docx-3-Candidate_Genes
Caption: 1998. A total of 38 fatty acid composition traits were obtained for subsequent analysis (**Supplementary Table 1**)  Click here for additional data file
Genes (17): ABCD2 ACAA1 ACOX2 ACSBG1 APOM DGAT2 ELOVL5 ELOVL6 ELOVL7 FADS1 FADS2 FASN MTTP PLIN5 SCD SNCA THRSP

Column: DataSheet_1.docx-4-Candidate
Caption: 1998. A total of 38 fatty acid composition traits were obtained for subsequent analysis (**Supplementary Table 1**)  Click here for additional data file
Genes (23): ABCD2 ABCD3 ABCG1 ABCG4 ACAD9 ACAT1 ACOT7 ACOX2 ACSF3 ANKRD23 DGAT2 ELOVL5 ELOVL6 ELOVL7 FADS2 FASN NAA40 PCCA PRKAR2B PTGIS SCD SLC27A6 THRSP
